Gene lists read by software from the paper's tables and supplementary files (Rummagene). Names were converted to human gene symbols, whatever the organism studied; row order is not kept.

Genes (29): ALKBH1 ALKBH3 ALKBH5 CBLL1 ELAVL1 FMR1 FTO HNRNPA1 HNRNPA2B1 HNRNPC IGF2BP1 IGF2BP2 IGF2BP3 LRPPRC METTL14 METTL16 METTL3 METTL4 RBM15 RBMX VIRMA WTAP YTHDC1 YTHDC2 YTHDF1 YTHDF2 YTHDF3 ZC3H13 ZCCHC4
Column: 13062_2024_554_MOESM12_ESM.xlsx-Table_S3-Genes; 13062_2024_554_MOESM13_ESM.xlsx-Table_S4-Genes; 13062_2024_554_MOESM14_ESM.xlsx-m6A_genes-m6A_regulators

Genes (26): ALKBH5 CBLL1 ELAVL1 FMR1 FTO HNRNPA1 HNRNPA2B1 HNRNPC IGF2BP1 IGF2BP2 IGF2BP3 LRPPRC METTL14 METTL16 METTL3 METTL4 RBM15 RBMX VIRMA WTAP YTHDC1 YTHDC2 YTHDF1 YTHDF2 YTHDF3 ZC3H13
Column: 13062_2024_554_MOESM15_ESM.xlsx-Table_S6-gene

Genes (600): ABCA1 ABCB1 ABCC10 ABCC2 ABCD1 ABCG2 ACLY ACOX1 ACTA2 ACTB ADAM19 ADAR ADARB1 AFF4 AGER AGO2 AK4 AKT1 AKT2 AKT3 ALDH1A1 ALYREF AMH ANKRD40CL ANTXR1 APC APOBEC1 APOBEC3A APP ARAF ARHGAP5 ARHGDIA ARHGEF2 ASB2 ASPM ATAD2 ATAD3A ATF3 ATF4 ATG14 ATG2A ATG5 ATG7 ATM ATP5F1A ATP5MC1 ATRX AURKA AURKB AXIN1 AXL B2M BACE2 BAG3 BAK1 BATF2 BAX BCL2 BCL2A1 BCL2L1 BCL9 BECN1 BGLAP BIRC2 BIRC3 BIRC5 BMF BMI1 BMP2 BNIP3 BPTF BRCA2 BRD2 BRD4 BTRC C12orf75 CA5B CASP1 CASP2 CASP3 CASP4 CASP8 CASP9 CAV1 CBX8 CCN1 CCNA2 CCNB1 CCND1 CCNE1 CD274 CD44 CD47 CD9 CDA CDC25C CDCP1 CDH1 CDH2 CDK1 CDK2 CDK3 CDK4 CDK6 CDKN1A CDKN1B CDKN2A CEBPA CES2 CHFR CHPF2 CIDEC CIITA CITED2 CLDN1 CNOT1 COL18A1 COL1A1 COL3A1 COL4A1 COL4A5 COL6A1 COX5A CPNE5 CPSF6 CPT1B CREBBP CSF1 CSF1R CSF2 CSNK2A2 CTBP1 CTNNB1 CTSB CTSV CUX1 CXCL12 CXCR4 CYCS CYLD CYP19A1 CYP1B1 CYP2C8 DAPK2 DCAF8 DDB2 DDIT3 DDX39A DDX3X DEGS2 DGAT2 DGCR8 DHX9 DICER1 DLL1 DLL3 DNAJB4 DNMT1 DNMT3A DNMT3B DRG1 DROSHA DSP DTX3L DUSP2 DUSP5 DUSP6 DVL1 E2F1 EEF2 EGFR EIF3A EIF3B EIF3C EIF3H EIF3M EIF4A3 EIF4E EIF4EBP1 EIF4EBP2 EIF4G1 EIF4G2 ELMO1 ENO1 EPHA3 ERAP1 ERBB2 ESR1 ESRRG ETS1 ETS2 ETV6 EVI5L EXOSC2 EZH2 FAAP20 FAM76A FASN FBXL5 FBXO45 FBXW7 FEN1 FGF2 FLOT2 FN1 FOS FOSB FOXA2 FOXC2 FOXL2 FOXM1 FOXO1 FOXO3 FSCN1 FSHR FUT4 FZD10 FZD7 FZD9 G3BP1 G6PD GADD45A GAPDH GATA1 GATA3 GATA6 GFI1 GFRA1 GHRL GJA1 GLI1 GLS2 GNAO1 GNL3L GOLIM4 GSK3B H2AZ2 HBS1L HDAC4 HDGF HDLBP HES1 HEY2 HGF HIF1A HINT2 HIVEP2 HK2 HLA-G HMBOX1 HMGA2 HMGB1 HMGCR HNF1A HNRNPK HNRNPL HNRNPU HOXA1 HOXA10 HOXA13 HOXB13 HOXB4 HPSE HSF1 HSP90AA1 HSPA1A HSPA1B HSPB1 HSPD1 ICAM1 ID2 IFIT2 IFITM1 IFNB1 IGF1R IGF2 IGFBP3 IGFBP5 IKBKB IL11 ILF3 INS IRS1 ITGA6 ITGAM ITGB1 JAG2 JAK2 JPH2 JUN JUNB KCNJ11 KDM5B KDM6B KDR KEAP1 KIF18A KIF3C KITLG KL KLF4 KLF5 KMT2A KRAS KRT10 KRT14 KRT7 LAMA4 LAMA5 LAMTOR5 LARP7 LATS1 LDHA LEF1 LGR5 LHPP LILRB4 LIN28B LMNB1 LRCH4 LRP6 LYPD1 MAD2L1 MAGED1 MAP1LC3A MAP1LC3B MAP2K1 MAP2K2 MAPK1 MAPK14 MAPK3 MAPK4 MAPK8 MAPKAPK2 MAPKAPK5 MARCKSL1 MAT2A MATR3 MAVS MBOAT4 MC4R MCL1 MCM4 MDM2 MEF2C MEPCE MERTK MET MGAT5 MGMT MIS12 MKI67 MKRN2 MMP1 MMP13 MMP14 MMP2 MMP3 MMP9 MOB1A MOB3B MPG MST1R MTA1 MTHFR MTOR MUC2 MUC3A MX1 MXI1 MYB MYC MYD88 MYH7 MZF1 NANOG NASP NCBP1 NCOR2 NEK2 NES NFIC NKX3-1 NLRP3 NOP16 NOTCH1 NOTCH2 NOTCH3 NR1H3 NRAS NRF1 NRIP1 NT5DC2 NUCB1 NUCKS1 NUCLEOLIN OCLN OLR1 OSGIN1 P2RX6 PABPC1 PARP1 PAX6 PCBP2 PCNA PDCD1 PDE1C PDE4B PDGFA PDK4 PDPN PEG10 PER1 PERP PES1 PGD PGR PHF12 PHLPP2 PIK3CB PIK3R1 PIM1 PKM PKMYT1 PKN2 PLAU PLK1 POU5F1 PPARA PPARG PPARGC1A PPIA PRDM2 PRKCA PRMT5 PRMT6 PROM1 PRPF31 PRPF6 PRPF8 PRR5 PRR5L PRRC2A PRUNE1 PTBP2 PTEN PTK2 PTPN11 PTPN12 PYCR1 RAB10 RAB11A RAB2B RAF1 RANBP2 RARA RAVER1 RB1 RB1CC1 RBBP5 RBM3 RDM1 REL RELA REXO1 RFC2 RFX1 RHOB RNF121 RPL13A RPLP0 RPP14 RPS2 RPS6KB1 RUNX1 RUNX2 S100A4 S1PR3 SCN5A SEC62 SEPTIN2 SERPINF1 SETD7 SIAH1 SIRT1 SLC16A1 SLC1A5 SLC25A28 SLC25A37 SLC2A1 SLC7A11 SMAD3 SMAD4 SMAD7 SMARCC1 SNAI1 SNAI2 SOCS2 SON SOX10 SOX2 SOX4 SOX6 SP1 SP2 SPHK2 SPI1 SPP1 SQSTM1 SREBF1 SRF SRSF11 SRSF2 SRSF3 SRSF6 SRSF7 SSB ST3GAL6 ST6GALNAC5 STAT2 STAT3 STAU1 STAU2 STUB1 SYNCRIP TAF7 TAF8 TAL1 TBXT TCF7L2 TEAD1 TEK TFAM TFAP2C TFEB TFF3 TFRC TGFB1 THOC5 TIMP1 TIMP2 TIMP3 TINCR TJP1 TK1 TLR4 TMBIM6 TMEM238L TNFAIP3 TNFRSF1A TNFRSF1B TNKS TP53 TRAF1 TRAF5 TRIM22 TRIM25 TRIM29 TRIM44 TRIM7 TSC1 TUBA1B TWIST1 UBXN1 UCK2 UGT2B7 ULK1 USP1 USP10 USP14 USP4 USP7 VANGL1 VAV3 VCL VEGFA VHL VIM WEE1 WIF1 WNT6 WT1 WWTR1 XPO1 XRN2 YAP1 YBX1 YES1 YPEL5 YWHAZ YY1 ZBTB4 ZEB1 ZFX ZHX2 ZMAT3 ZMYM1 ZNF333 ZNF750 ZNF839
Column: 13062_2024_554_MOESM15_ESM.xlsx-Table_S6-Targets

Genes (47): ADORA2A BTLA BTNL2 CD160 CD200 CD200R1 CD244 CD27 CD274 CD276 CD28 CD40 CD40LG CD44 CD48 CD70 CD80 CD86 CTLA4 HAVCR2 HHLA2 ICOS ICOSLG IDO1 IDO2 KIR3DL1 LAG3 LAIR1 LGALS9 NRP1 PDCD1 PDCD1LG2 TIGIT TMIGD2 TNFRSF14 TNFRSF18 TNFRSF25 TNFRSF4 TNFRSF8 TNFRSF9 TNFSF14 TNFSF15 TNFSF18 TNFSF4 TNFSF9 VSIR VTCN1
Column: 13062_2024_554_MOESM27_ESM.xlsx-Table_S18-Checkpoints

Paper: PMC11542411
